Paper: PMC9050990
Source: Rummagene, which extracts columns of genes from supplementary tables. Genes are given as human symbols even where the study used another organism, and not in the table's order.

Column: 43141_2022_341_MOESM2_ESM.xlsx-Table_S1-Unnamed_8
Caption: were a collection of microarray data (data series) from the tamoxifen-resistant MCF-7 cell line (GSE679**1**)  Additional file 2: Supplementary Table 1. DEGs of tamoxifen-resistant MCF-7 cell line (GSE67916). Supplementary Table 2. DEGs of the MCF-7 cell line treated with OA (GSE85871). Supplementary Table 3. GO enrichment analysis of the OTGs : Biological Process. Supplementary Table 4. GO enrichment analysis of the OTGs : Cellular component. Supplementary Table 5. GO enrichment analysis of the OTGs : Molecular Function. Supplementary Table 6. KEGG pathway enrichment analysis of the OTGs
Genes (2369): FNTA, ITGB5, NCOA7, PTPRJ, PGLS, THRSP, CMTM4, CST3, GRPEL2, KANSL1, TMEM33, ACER3, PGCKA1, GCLM, GLUL, CDADC1, TGFBR1, SECISBP2L, MBNL1, FOLR1, GULP1, UBN2, CEP350, EPRS1, RPL38, TIMP1, BMPR1B, GATM, GANAB, TET1, AMMECR1, CPNE4, TRIM36, IFI44, UBE2L6, POMP, TTPAL, EXOC4, FYTTD1, SF3B1, AFTPH, GSPT1, ZNRD2, PAK6, NUPR1, DNAJC3, ASAH2B, SIPA1L3, KITLG, EEIG2, FYRD1, TMA16, FGD6, ELAVL2, ACVR1C, MFAP3L, ZNF785, RAB31, ZMAT3, KMT2C, G3BP1, TOB2, OCIAD1, PLEKHA2, CNPY3, IFIT5, KLC1, RAB27B, NEK2, PIK3R3, SCNN1A, SLC4A2, SPHK1, TSPAN12, RYBP, YAP1, DCAF16, RPP25, PCDHB2, UBE2D2, PTPN12, STING1, SGK1, FAM168A, KCTD3, PLK4, MRPL30, CCNL1, SEPHS1, ZDHHC20, ZNF260, DIO2, QPRT, GLG1, NFE2L3, DNAJC7, TRIM52, CLTC, ATF5, NAGK, TFF3, TRIM25, TOLLIP, SYNRG, CNOT8, ZDHHC5, ABCG1, HINT3, NCOA2, CENPF, GATAD1, TAF5, SYTL5, EIF1, DDAH1, IL24, CAB39, OSER1, CYP1B1, CDK6, SRSF1, COX15, HLA-F, IL20, TIPRL, BAHD1, TPK1, LPIN1, ZKSCAN1, TMEM192, LMAN1, PRKACB, USP18, AP1S3, NCOA1, HSP90AB1, UBE3C, CAMK2N1, MAP2, TMEM47, EIF3C, RICTOR, MCM4, SMARCC1, ATP6V0A1, H2AC17, LARS1, DHX38, MEGF9, UQCRC2, SOS2, WDFY1, ALG10, FBXO45, IGFBP3, CDC25C, HLA-A, SHFL, GON4L, ERGIC1, MAPRE2, KIF5C, PARD6B, STIP1, DDX17, ANKRD12, AREG, PRKD3, KMT2A, CCDC90B, LRRFIP1, IWS1, APAF1, ZBTB2, TMEM230, CLCN3, U2AF1, SF1, FGFR1, ZBTB10, UBE2V2, SQSTM1, FBXO46, GFM1, CLIP1, ANKRD11, TGFB1, MYL12A, DHX36, CACNA1D, LDLRAD4, ENTPD3, ELF5, CNOT4, TIAM1, COL4A3, ANKRD27, DIS3L2, EOMES, PTOV1, CD274, ACOT7, GPATCH8, GRHL2, CRACR2B, CLASP2, RC3H2, GLCCI1, GALNT2, METTL8, TPM4, WDR54, NEU1, SCPEP1, ZER1, GET3, CASP8, KIFAP3, EXOSC6, NAP1L1, QKI, RNF114, LGALSL, TNFRSF10B, PLAAT4, MPZL1, SRSF3, TMEM120B, GTF3C2, ESF1, PPIP5K2, CTSV, HSPA2, DIP2C, KRI1, PPIP5K1, BIVM, SMAD5, ITPRIPL2, HSPD1, PDXDC1, LRSAM1, AHNAK, PPP1R3D, SAE1, CASK, POLH, PDP1, TIAL1, SPIRE1, KDSR, MAP3K1, IL6ST, TPD52, SORT1, FARP2, PPP1R37, NUDT16, ZNF880, SUPT16H, PRKCA, ZBTB21, ATP8A2, PLAC8, TIAM2, ITGB8, DHX35, POLE3, STX16, USP37, GOPC, RHOBTB3, ADAMTS9, FUT8, BUB1, BBX, SIRT5, L2HGDH, MUCL1, CISH, CLDN1, GPATCH2, ENPP1, UBE2Z, ING5, THSD4, TRIM21, SCARB2, PHF21B, SLC29A1, MACC1, FUS, ZNF207, GDAP2, ZNF711, RAPGEF6, GABPA, TRANK1, SLC7A8, CDC14B, BFSP1, TMC7, RNF144B, LRRC41, CENPK, KLHL42, RSL1D1, PRKCI, CYRIB, YTHDF3, RASEF, SLC18B1, RPS27A, RUNDC1, EXOSC8, ASAP1, DHCR7, CXCL12, GSAP, GRB10, GUF1, HDGFL3, GPATCH2L, MAP3K2, TXNL4A, PIAS4, PPP2R3A, EML4, ANKRD22, EZR, ZNF160, GPR143, TIPE1, SOCS6, TFAP2C, GREB1, ATP1B1, ZNF317, FOXN3, TAF6L, CILK1, REC8, LATS1, TENT2, NIP7, PNPLA6, ZNF652, DNAJA4, CASP14, KIAA1217, ELOVL2, CDH3, SECTM1, PCDH19, CKB, UBAP2L, GRSF1, NBR1, MAPK14, TM9SF4, LCORL, EFS, ACAD10, LRIG1, KBTBD4, NXPE3, WDR76, USP47, CCDC186, RHOT1, NTN1, TRIM33, ERI3, NFXL1, KIF3A, NFAT5, KLHDC3, HOOK3, PLEKHH2, AKAP1, BLOC1S6, ATP10D, NXN, VCAN, CTSA, ZNF431, COPS8, TOR1AIP2, C5orf22, FUT9, IKZF2, ACTR1A, TM2D1, WNK1, CPSF6, RPS21, CITED1, ARC, RAB5A, SHANK2, ZNF451, TRNT1, PDZK1, SEC22B, PPTC7, KALRN, CEP135, UBA1, LIF, SLC12A7, CTDSPL2, MAN1A2, SLC12A2, GLS, ANP32E, PLXNA3, LY6E, SCIN, IPO8, PNPLA8, PSMB7, PKP3, SF3A2, NFU1, CTDSPL, ANLN, PROSER2, EPB41L1, LNPEP, RIT1, CTSZ, ATP11C, GSTM1, RBM26, MAP3K7, RASA2, CD22, DDX46, ASB9, STAT3, PITX1, H2AJ, KLF10, MAPKAP1, RPRD2, PDAP1, OGDH, USP32, RHOB, CCDC77, IL15, GART, ING3, ANAPC2, ETV6, DSC2, SSR3, EEF1D, MVD, TAP2, ZNF33A, DCAF4, IL13RA1, IFNGR1, TMEM129, FCF1, PEX13, PSPC1, NR1D2, N4BP2L2, SSBP1, HSPB8, LIG4, SYNE2, NSD2, TRAK2, LYPD1, CFLAR, CSRP2, RAD51, SLC35B4, COL9A3, SEL1L, MED23, TEX9, GSTM3, EPDR1, IQCK, TRIM7, SLC7A11, GBP2, ALDOC, TMEM200B, FAF2, SF3A3, USP25, TRIM22, IL7, KAZN, SEL1L3, MAVS, BTN3A2, KLHDC10, THEM4, CPNE3, PCED1B, NFKBIZ, PHC3, BCL2, HLA-B, FGFR4, TUT7, GPM6B, DAZAP2, RERG, NMD3, ZNF281, GOLGA7, CYB561, SMIM14, NAA40, ZBTB11, BRINP3, PANK1, AFG2A, STX17, DDX3X, RAB33B, S100A8, DAAM1, ARHGAP24, HP1BP3, RCAN3, SLC6A9, LACTB, MAPK1IP1L, RBM14, GBP1, PPP3R1, KANSL1L, ZFHX3, ARID1A, SLC16A1, RIPOR3, VWDE, CAPZB, B2M, PCYT1A, CHAC1, ZNF224, TEX19, ZNF106, SERPINA1, YIF1B, RNF125, ACYP1, TAPBP, GALNT10, ZMYM2, ASPH, CRABP1, FLII, WWP2, NSMAF, CLPTM1, TGFBR3, BUD23, TMEM87B, TFDP2, PSEN1, USP9X, KTN1, COPZ2, CBFB, FAM186A, KIF21A, NLRC5, FAM174B, DNAJC10, CTNNA1, POF1B, NONO, SSR1, BCL11B, UBE2G2, PRPS1, VWA8, TMEM245, RUSF1, TMPRSS3, COX20, TCP11L1, SURF4, CCZ1B, ZNF703, SLC7A2, CRABP2, SEMA3C, SLC25A30, DSTYK, LSM11, CCDC34, TSLIG2, MUC5B, ELK4, DNAJC14, TACSTD2, ISG15, KBTBD7, SMC5, STK4, BTBD3, SH3D19, DLC1, OBSL1, ELP2, ENTPD4, PARP14, LGALS8, CARMIL1, PHLDA1, RBM6, ATP7A, BZW1, MSX2, DSG2, CLSTN2, ASPSCR1, PAWR, FRAS1, SLC25A3, MX1, SMOC2, ATF6B, INHBB, ARB2A, SIN3B, CERS6, RBL2, FERMT2, ARRB1, CLCC1, AMBP, HLA-C, MXD1, FDFT1, RBM8A, PCDHB3, SLC7A6, TRIQK, CAPN14, SETD5, ASPHD1, H2BC21, FKBP15, BLTP3A, EPHA7, CCNL2, TAF4B, GADD45B, SLC44A2, GALNT12, MIMS2, NDE1, DMXL2, TFG, ABCD3, DYNC2H1, NR2F2, FRMD3, ATG4B, SNTB2, INPP5F, DCAF10, QSER1, RNF6, DDA1, SKP2, XRN2, LXN, PCNX2, CAPRIN1, PCLO, FOXC1, DUSP1, INO80D, XAF1, SHROOM3, GOLGA2, DFFB, CTSD, IQGAP1, TXNIP, CAMK1D, BPNT2, NECTIN2, PTBP3, TAPBPL, FCMR, THRB, DIAPH3, KLF6, PTPN11, RAB35, UBE2D3, ENO1, CDC42EP5, TRIM4, HSPA13, B3GALNT1, NUP133, DTNA, EPB41, CCP110, AK9, IFIT1, PRXL2A, FILIP1L, ZMAT1, PKP2, C4orf33, PDE10A, RAPH1, MORF4L2, FARSA, CTR9, SYDE2, SDF4, CAPG, NEURL1B, TANC2, PLEC, MFN1, ZXDC, SEMA3F, VEZF1, B4GALT1, NEMP1, CTSO, SDC2, LIN7B, PAK2, SEC23IP, CDC42BPB, ZNF229, GCNT2, PLAC1, RPS6KB1, PEG10, ATL3, PDK2, ADIRF, SERTAD4, ARFGEF2, DACH1, IFITM10, BCL6, AGA, NBPF1, MTRFR, SAT1, CPEB4, STAT2, TNFSF10, RBBP9, PSMF1, GTF3C3, PARD6G, TGOLN2, CBX3, NUP210, AGR2, NAPA, HSPH1, ZC3HAV1L, PM20D2, ABHD18, SDC1, BST2, ZNF24, CDKL5, AK2, RBM25, GINS4, NUP58, NFIA, CLCN4, NREP, FAT1, MPC2, SPIN3, TACC1, OSMR, WDR90, WDR59, PDLIM7, GGA1, TM4SF1, PCDH7, PARP12, SLC35F5, H2AZ2, HNRNPA0, NR2F1, ISG20, DUSP10, NDRG1, SRSF5, GLYR1, PDCD2, MFSD11, SEZ6L2, SS18, TSPAN3, PGM2L1, C3, EFEMP1, CRIP2, SLC41A2, DEPDC1, SPIN4, TMEM214, SFSWAP, SRSF10, FABP6, PRKAR1A, HMGCS1, LAD1, RRAS, STK26, SLC39A6, EGLN3, FRYL, ISOC1, SLC16A6, BTD, FNBP4, RXRB, TAF15, LSM8, UNC93B1, H2BC12L, RRBP1, POLI, REPIN1, GNRH1, XPNPEP1, TMEM131L, MPP7, GALNT6, RPL35A, VIPAS39, EDIL3, CPE, AP2M1, CCDC124, ITGA3, MSMB, BCL2L11, MYSM1, AP5M1, MAPRE1, GSN, EEF1A2, DPYD, CMTM3, DYNC1H1, HNRNPL, ARHGAP32, MYDGF, MBNL2, MPHOSPH8, MYCBP2, CAP2, FAABTP, ANKRD50, ZC2HC1A, SEC23A, ARHGEF28, ATP2A3, PTGER3, FTL, PPP1R10, CFDP1, KIF14, CANT1, FGFR1OP2, STEAP3, GCHFR, PKM, BCAT1, XPNPEP3, CDK19, CAMK2D, ABHD12, TRAM1, DCAF8, SREK1IP1, HLA-G, IFT57, GNAS, CACNG4, GDF15, UBE2E2, CCSER2, ANO3, AVL9, CGN, EMP1, HIPK3, TMEM165, RHBDD2, TBL1X, ADM, AFF3, SOCS4, BCL2L1, SEC62, IRF1, CDK13, HAUS6, GSTCD, SLC4A7, MACROH2A1, CREB3, LOXL2, TMTC1, ABHD17B, ARHGAP45, HBS1L, ZNF75D, STX3, BCL2L13, CCDC126, ATP6V1A, ARHGAP5, COXFA4L3, DARS1, MRTFB, SERPINA3, EPC1, ERGIC3, NAB1, AKIRIN2, ABCA5, SH3GLB2, SMAD9, SELENOT, BAX, HMGB1, VTCN1, KBTBD6, C14orf132, NAP1L4, LMO7, C6orf89, ADNP, TAF9B, SRSF4, MOSPD1, BICD2, ZNF581, HOMER3, SPIN1, AGPAT5, ATL2, BHLHE40, MTMR1, CPD, F2RL1, ROCK2, PSMD1, LNX2, DNAJC17, LUC7L, SRD5A1, SHMT2, IGFBP1, ZNRF2, COPS2, FBRSL1, CSTF2T, RAB29, TRIO, GDPD1, ALDH3B2, CCDC91, DGKH, VMP1, CLU, ADAT1, PIK3C2A, FANCF, ATP6V0D1, CYB5R3, FAS, CEBPZOS, P2RX4, COG1, PRDM6, APOL6, RWDD4, MPZL2, VAPA, SLC26A2, GGT6, ZNF644, RRP15, MLX, RBM33, HACD3, ZNFX1, RIF1, CDC25B, ZNF236, SLC25A36, LDLR, NHERF1, ERBB2, SOX2, G2E3, TSHZ1, CHD7, IL1A, SERBP1, CUL4B, ZNF365, BICRAL, C1orf115, EIF4E3, GALNT11, MTHFD2, RARS2, HMGB2, TSN, SC5D, ZNF630, SP110, SAMD9, TMEFF2, CYB5B, CSRP1, PMEPA1, TOP2A, HERC2, RECQL4, ERAP1, ACTA2, POT1, THSD7A, SCN1B, EXD2, MPPED2, ERVMER34-1, SCYL2, MYO6, EPAS1, MYB, RNF213, LGALS1, WARS1, B3GALNT2, TET3, ACD, LGALS3, ACO1, SBNO1, CD47, KRAS, CEP19, GLUD1, PAXBP1, NUCB1, NPC1, PMAIP1, GPALPP1, SAP18, SLC30A7, SENP1, IFITM2, GPR87, TSPYL5, GNS, ZNF573, TWF1, PRKAA1, APOBEC3B, CUX1, TSPAN5, KNOP1, NLN, KRABD5, PRPF4, PPFIBP1, TASOR2, OPTN, GSTM4, BCOR, NCOA3, RND3, TPP1, RPS6KA2, HERC5, NECAB1, ADGRE1, MLLT10, PRKCSH, IFNL2, RAP2B, ZNF621, G6PC3, IFI44L, TMEM64, ANKRD46, LIFR, EXPH5, AGAP6, ACBD3, FAM234A, GNB4, ERG28, ATG2B, SP1, STARD10, EGFR, ARF3, OGFRL1, PCYOX1, DENND1B, PSAP, CTHRC1, HSPA4, UBE2J1, DUSP4, MICOS10, PDE7A, SCUBE2, AFAP1L2, SLC39A4, NUP43, COX4I1, RNF126, CELF1, TRPC1, SKI, TUBD1, CDC37L1, MATR3, FBXO4, TAP1, NFX1, KCNK5, MPHOSPH9, STEEP1, TPBG, LAPTM4B, SAMD4A, ZFP30, TMED4, ANKLE2, THADA, S1PR3, MKLN1, NRCAM, S100A10, OCRL, PDIA6, SRPRA, MOCS2, CEP97, MRPL19, CD44, TMEM237, TEAD2, MAP1B, SERINC3, YIPF5, DEDD, CSGALNACT1, NUP160, GRN, CARS1, KMT5B, PAPSS2, ACKR3, LNPK, LRATD1, RDH11, NCAPD2, RLIG1, NFYA, NPHP3, CXCL16, PRLR, RBL1, TAPT1, DNAJC21, C1S, ANOS1, ABHD11, LRPPRC, AKAP8L, TM7SF2, GRAMD2B, H2AC8, TFPI, IFI6, BTG1, CLIC4, NAPEPLD, CEP95, AHR, KLF4, MDK, ALMS1, WDHD1, CDK5RAP2, ARFGEF1, ACLY, ADGRF4, TRIM14, BMP1, TNFRSF10A, HID1, GMPS, SHC1, SLC25A15, FABP5, DDOST, FNDC3A, RAB22A, PSME3, SGPL1, BNIP2, LIMA1, UBA6, DUSP3, SKIC3, MYO1B, GRK3, PATJ, TOB1, BRD1, MRPL4, HES4, AMFR, FYN, COL12A1, MECOM, CST6, ATP6V1D, TYMS, MBP, RAB11A, FARSB, SEC61A1, ARMC9, KCNJ3, CRTAP, EVL, MBOAT1, CEBPG, WLS, RASSF3, PI4KB, IFIH1, SKAP2, SGPP1, CDK17, KDM4B, NFIC, APOOL, C1orf226, CDC37, ODAPH, SIKE1, SERTAD2, RBM5, KLHL17, SAXO6, RBM48, ENTR1, DDX42, GLUD2, PGR, PSMB9, TMEM97, SORD, ZNF776, DAPP1, XK, CADM1, UBE2H, ZNF605, BATF2, DDX60L, YME1L1, SEC14L1, ZGRF1, APH1B, AP1G1, ECT2, CCNB1, DNAJB12, BLTP1, AGO1, MFAP3, IFI35, MAX, F12, H2BC5, CTSC, EPS15L1, CCN2, MYBL1, HNRNPU, ZNF124, JPT1, MAPK8, PWWP2A, SMTN, CFL1, MIB1, IFIT3, COG7, FBXO28, UBE4B, DNMT3B, NRXN3, DHX9, PML, ATP6AP2, ZDHHC21, CD55, TNKS2, DKK1, FBXO38, FIP1L1, SLC24A3, KCTD6, CREBZF, LRP12, SPATS2L, IMMP1L, ZNF12, SUCLA2, U2SURP, GATA3, ERC1, KBTBD2, FNIP2, VPS26C, ENSA, RNFT1, PLEKHB2, HNRNPM, LRRC58, PITPNC1, KATNBL1, CD163L1, FNIP1, SALL4, MAOB, SKIL, MYEF2, NAV2, PCBD2, AKR1C3, TMEM106B, ARFIP1, B3GNT2, CSNK2A1, PRKAB1, MED13, GNB5, BIK, TENT5A, DENND11, KRT23, OSGEPL1, RSAD2, ATP11B, CDC42, PKIB, SLC38A10, KRT80, TDO2, OAS1, PIGK, POMGNT1, CEP57, ZFYVE16, COG3, ZFP3, ESYT2, FANCL, ARMCX4, LZIC, LMBR1, KRT13, TCAIM, ZIC2, LITAF, STS, CLIC3, PPA2, BTN3A3, ADAM9, IFITM3, PHF23, GSR, MLF1, AKIRIN1, ZNF850, CD59, RTP4, NUMA1, KHK, CPAP, PTPRS, IFT56, SLC35A2, ABCD1, LTB4R, SYNJ2, SEC63, JAK1, SLC6A6, H2AX, DNMT3A, TNPO3, SELENOI, MIS18A, SUGT1, DCUN1D1, THNSL1, EPPK1, DENND4C, YIF1A, ZNF706, ZFP69B, RARG, MED1, GRHL3, TFF1, RSRP1, MBTPS2, TMEM45B, CDC42SE1, JADE1, NT5DC1, SLC39A8, SETBP1, MAP1LC3B, NCBP3, LMO4, MAPK1, LIG1, KYNU, OAS2, TMEM86A, SLC4A8, ZNF292, ARHGEF7, GBP3, SMC2, HDAC8, PCDH9, MAPT, FKBP5, XPO7, ENC1, AMD1, KLF7, TRIM13, RAP1GDS1, ZFPL1, LARP4, FBXO6, CSTA, RIPK1, SEC14L2, SNX13, JAK2, SH3BGRL, SREK1, SLC9A6, PPIL4, GOSR2, TNRC6A, HMBOX1, TP53, SAMHD1, BCL9L, LSS, CCNA2, NCF2, SLC25A29, EEF1AKMT2, FADS3, METTL4, HELZ2, SRSF11, SPTLC1, MAP2K7, FSIP1, ZKSCAN7, VPS13B, LSM14A, LYRM7, APLP2, UEVLD, FAM114A1, ARSG, TCOF1, LMNB1, SETX, XKRX, KIAA0513, NOTCH2, PIP5K1A, CD164, GFRA1, KCMF1, IRF7, MSANTD4, RAMP1, SMARCD3, SLC39A9, MTUS1, IFNB1, SLC9A1, KCTD5, RNGTT, TMTC2, PDS5B, GGCX, GALC, GPC6, RIOK3, BRD8, DDX18, G6PD, KRT19, LMBRD2, RNASE4, PPP1R7, TMTC4, CEP15, USP1, SMPD1, PTER, BCKDHB, GPR68, EPHX1, FBN2, ZNF430, CA8, VEGFC, SLC16A7, CLEC2D, TOX4, STXBP5, BLTP3B, LLGL2, PLK1, GUCY1A2, TRPS1, CAND1, LAMP3, DCTN5, ZNF136, ZNF114, BMAL1, DOCK5, HK2, MSL2, LAMP1, SHISA9, MDM2, FLNA, ZNF614, ARFGEF3, SPRYD7, AFG2B, F11R, FOXP1, ADCY7, NFATC3, CERS4, SRGAP1, EPHA4, WDR1, CUEDC1, KLHL27, TUG1, TUT4, KRR1, LRP6, TMEM43, IFI27, SRGAP2, MED6, CETN3, BOD1L1, SYPL1, NUDT15, KHSRP, BSG, USP42, FRS2, TRIM5, ATAD2, SMG7, TEAD1, CFB, HLA-DQB1, S100P, VAMP3, HIVEP3, ENOSF1, FHL2, KPNA1, BAG1, ZNF770, ANAPC5, TLR3, APOL3, OS9, EIF3I, CHD1L, STRBP, PCBP2, NAMPT, FREM2, CDH1, NR3C1, LPP, DTX3L, PARP9, THBS1, TET2, CARD8, GMPR, OASL, NSUN6, ANG, NMU, TNFAIP3, HSH2D, TSLIG3B, EIF3H, FBXL17, ORMDL3, NUCKS1, WASHC4, HS6ST2, ENTREP1, NOC2L, CDC50A, DENR, MREG, NUF2, INPP4B, TFPI2, KIF1C, WWP1, BBLN, RANBP2, LRCH3, NF2, RAP2A, DOCK11, PAPOLA, PIK3CB, MICB, CHM, ATP6V0E1, SQLE, PAK1, UBTD2, TAGLN2, PLXDC2, ACAP2, CEP83, TRRAP, RALB, RP9, SP100, SLC60A2, MIGA1, HERC6, CLDN3, GPER1, RNASEH1, SLC9A2, ASXL1, PINK1, GSK3B, TMX1, REL, CNOT3, ZNF329, MTA1, MAGT1, CH25H, TFRC, REEP3, MED30, WAC, KNL1, TRPM7, IRF9, PI15, TAF8, MTRF1, EFNA5, PPP4R3A, TMEM168, R3HCC1L, KIF13A, RMND5A, BANF1, SOX9, SLC30A5, CHD2, CSNK1A1, CRISPLD1, AGFG1, PCNX1, SLC16A14, ADAM17, BMPER, CD36, PICALM, SNX27, TCERG1, SMARCA4, ABCF2, ADGRL2, MIER3, MED13L, KLF3, LAMC2, HEXIM2, ADAR, RANGAP1, FRMD5, SCAF4, ZNF84, CDON, HADH, HGSNAT, SLC16A2, ATP2B1, PVALB, COMT, CLEC7A, MBTPS1, IRF6, L1CAM, LGALS3BP, KLHDC7B, NME6, RAB30, NRIP1, NEDD4L, VKORC1L1, CMPK2, SNRPE, COBLL1, ZNF30, NR2F6, RCAN1, HELLS, SRRT, MIA3, IAH1, MRPL42, HEG1, EXOC6, CLN8, ETNK1, IKZF1, TPR, EWSR1, RASD1, NMI, PSME4, UCP2, SSX2IP, TOP1MT, RIMS2, C1orf174, PIAS2, HPCAL1, TRA2A, GKAP1, AIG1, CD24, RBMS1, IL1RAP, ABHD10, GEMIN2, MRPL38, GTPBP2, SP140L, GFPT1, RAD23A, MND1, FGD1, SEC22C, LYPD6, ADAM10, KIF26A, AGR3, KIF22, SNAI2, AFF4, MAGI1, HLA-E, PIK3R1, JMJD1C, PSMB8, SLC27A5, PDPR, PLEKHH1, UBE3D, HSDL2, DUT, TUBE1, MMP16, CLPX, COPE, HECTD1, NKAPD1, TANK, SLC3A2, ZNF704, USP48, MYO5A, DOCK4, TNNT1, PLPP3, GNL3L, KCNJ8, CALU, SPR, NKTR, SPINK4, SLITRK6, RAI2, WDR43, EHD1, HERPUD2, PRCP, LUC7L3, SNX9, EMILIN3, WDR26, STIM2, NRP1, PGGT1B, CEP68, WDR27, STAT1, KLF5, EFNB2, APPL2, GOLGA4, SLC5A3, PTPN9, KDM6A, UFL1, PLAAT3, MARCHF6, ARSD, ZNF493, ZFP90, PRP4K, RPL37A, TMEM140, G3BP2, HPS3, EID1, SFXN1, IREB2, ATP13A1, FGFR2, DIP2B, INPP5A, MCM3AP, LANCL1, PRAME, CLK4, SELENOM, ARHGAP11A, ADGRG6, ERBB4, SLC2A4RG, TSPAN1, ZBTB26, P4HB, PLD3, TMEM259, NBEA, WSB1, HGD, ANXA9, COX5B, ARID1B, NUBPL, SHISA2, TCF3, ZNF107, TRIM16, ZYG11B, NUDCD1, PLCB4, MAN2A2, RB1, SLC52A3, KHDC4, PLAU, GNA13, KPNA4, GM2A, GDAP1, MATK, MYRFL, GASK1B, ZNF595, OAS3, ANKFY1, ITGB4, SPTBN1, SAFB, PTPRG, RPIA, RBM39, LYPD6B, QRSL1, TAB3, SPAG9, EGR1, DICER1, CLINT1, ZBTB38, EDEM3, CHPF, ARHGDIB, ITCH, MCOLN3, PARP6, OTUD4, ANXA3, DEGS1, PRNP, FNTB, USP10, ITGAE, CHDH, KLHL20, SOX3, EPB41L2, EIF4EBP2, CD46, ABHD2, COPA, CKAP2, TMOD2, CCDC6, CEP120, EFNB3, DNASE2, NUDT3, TRIM38, EIF5, NXT2, TMC5, IFIT2, DGKA, MCM10, SLC16A9, ZFP36L2, SAMD12, FBXW11, XPOT, EIF2AK2, HHIPL2, PPP4C, RPS14, TMOD3, GMCL1, GPRC5A, NUDT7, TRAPPC1, DDO, KLHL29, RHOA, CHD6, FUBP1, PAFAH1B1, RAD54B, C5orf24, API5, JUND, NPY1R, MANEA, ABAT, PHF10, UGCG, CNOT9, TMTC3, LRATD2, GTF2I, TOR1AIP1, RELA, TARBP1, JDP2, TMEM260, CEP20, ADGRG1, XRN1, LARP4B, GEN1, GRIP1, OVOL2, TAOK1, TIA1, EIF5A2, BRD4, MFSD1, JAG1, PHF3, GRHL1, CERT1, ANO10, SLC1A4, ARLN, TCF12, NFATC2, CASKIN1, ZNF420, ZC3H7B, MSRB2, SCAI, AKR1C1, MTNAP1, SCAMP1, STAG1, METTL9, EXOC7, PNPT1, KCNK2, FAM161A, ZNF41, TUBB6, SHISA5, MRPS30, USP14, PGLYRP2, PIGG, GTF2F1, EIF2S3, YPEL2, WTAP, MIDN, TMPRSS2, C21orf91, FBXO5, BLTP2, ASAH1, RPS10, TM9SF1, FKBP14, SUDS3, MAP3K20, BEX5, FBP1, ACTB, ATRX, ARHGEF6, PEX11A, TGFA, CCNG2, NAPG, NADK2, ARHGAP19, ZC3HAV1, HM13, RAB27A, SEPSECS, VEGFA, ITGA2, CDK2, E2F3, PPP4R2, ZYX, DCPH1, HNRNPH1, GEM, KRIT1, DEPDC1B, CBX5, CHRNA5, ELAPOR1, LIPA, GGA2, ACSL1, UBR2, SLMAP, TPM1, CCDC88C, SOWAHC, MAP4, CCL5, AHCY, TSPAN31, BIRC5, HMGN5, DLX2, TK1, RCBTB1, KLHL35, FAM76A, PGS1, TIMP2, MUC1, SLC7A1, NIN, PTGFRN, SUPT6H, CANX, KLHL24, ALDH3A2, TNS3, ICE2, ATP2B4, CDH18, DPY19L4, HSPB1, LAMB1, COCH, GRB14, STK3, FXR1, MYLIP, OGA, CRACD, VPS36, PRKAR2A, SPTLC2, LYST, H4C8, IFITM1, ANKH, GOLM1, WIPI1, DDX60, PCIF1, SET, PBLD, SYTL4, TRMT2B, NMT1, GHR, PDLIM3, IRF2BP2, GRK6, TMCC1, APPL1, HSPA12A, SLC22A15, ABCC3, ZNF827, WDFY2, GDE1, FLOT2, ZMYND8, GPBP1L1, RAD21, FGF12, JPH1, RAB5C, GIMAP2, ULBP2, USP46, PBXIP1, MALRD1, FLVCR2, SLF1, PHTF2, ZNF148, IL17RC, NFIB, LSG1, SDHC, SERPINI1, SAMD9L, ZMYND11, ZRANB2, PARP10, FUBP3, CCDC14, FAF1, C1GALT1, MRPS18B, TMEM267, ATP7B, SZRD1, PTCD3, PLEKHA1, DOK4, PCP4, CDC27, PLSCR1, SPECC1, OLFML3, EIF3G, ZNF232, ATP6V0C, XIAP, BAP1, GOLIM4, RAPGEF2, ICA1, MTPAP, DNAJC1, ITGB1, ACTR2, CAPN8, PURA, ERLIN1, RUFY3, ARHGAP21, MR1, TFAP2A, DLL1, PCDHGC3, STC1, RANBP9, AMIGO2, PLSCR4, INHBC, RBMXL1, SPTAN1, TRAPPC10, PRRC2B, CITED2, H3-3A, JUP, STK38, PPP1R9A, SIK1, TRIM6, MEX3D, ALDH6A1, DDX19A, LZTFL1, SUSD4, PRPF40A, TRIM47, ZNF569, HILPDA, M6PR, USP34, IRS2, ZNF514, COX7B2, SCD, RWDD2B, SLC35A3, MXRA7, RNF145, EXOC5, DHFR, ENTPD1, LLPH, SERPINE2, EP300, AMOTL1, LRP2, SLC11A2, KCTD20, CYCS, MTMR12, PIP4K2A, SLC39A14, ATG16L1, C1GALT1C1L, PKD1L2, NADSYN1, RPRD1A, SLC9A7, MCL1, FBXL20, RIMKLB, H1-2, RET, VAV3, AKAP13, CALR, NDST4, FAM107B, LCN2, RAB32, MGP, AK1, JMY, MYO1E, CD99, UHMK1, C8orf48, ELL2, SYTL2, PBRM1, AIF1L, NME7, SLC2A13, STYX, GNAQ, ZDHHC17, CIP2A, DALRD3, CA12, MOV10, ABR, ZDHHC2, MSI2, UBXN4, POLR1D, PPIG, MCOLN2, RAD23B, CLMN, SLIT2, ESR1, CLOCK, UBE3A, AAGAB, GPD2, HIPK1, CA4, ST8SIA4, TEX14, MDM4, NFS1, EIF2AK4, SCRN3, EHF, RIGI, MEGF6, DDX11, PWWP3B, SELL, FKBP8, SMCHD1, PRAG1, EML5, DENND2C, IGF1R, STAG2, LYN, ZCCHC2, DLG1, KCTD1, KRT15, ALDH9A1

Column: 43141_2022_341_MOESM2_ESM.xlsx-Table_S2-Unnamed_7
Genes (1221): TSC2, CYRIA, TRPM6, NRG2, UPB1, ERBB4, CEP152, RELB, ARPIN, CACNA1I, TAF9B, CCL20, RET, MCHR1, BAZ1B, SLAMF8, HAL, EIF5B, MARK2, CFHR5, SLC22A4, JUND, SH3BGRL, HLF, TBX10, PLCH1, SPARC, TBCB, TNS3, CD22, RETREG2, ACVRL1, GABRB2, MAT2A, SRPX2, COLEC12, P2RY6, TUT4, CEP104, PVRIG, RASGRP2, NUCB1, RXRB, RBM5, PMEL, DLG4, RBP4, DAZAP2, KCNJ6, SLITRK5, XPNPEP1, TPSB2, RGS13, TUBA8, PHKG1, GPR85, IL27RA, CEACAM21, TPD52, GAS1, PIK3R2, EDN3, CD84, TRAK1, GLUL, SLC24A2, SH3GL3, ZNF721, APOBEC3G, RNASE6, HOXB3, CEACAM3, KCNH6, HFE, CIB2, BAIAP3, ZNF749, GULP1, SLCO2B1, SCUBE3, EN1, ZNF835, ATP6AP2, CCNG2, MYOF, SEMA3F, TRAF4, TBX6, ANK2, CREB1, CBX4, CALML3, TNFAIP2, UNC119, P4HB, DNAJB4, ACOT7, PSEN1, MAPK13, VPS13D, GNAT3, SLC1A4, ASGR2, MDM2, KCNJ13, KLF6, MAP4K2, LYZ, LST1, CDC42BPA, PIK3C2G, CDH1, PCSK2, ZNF287, EIF5A, TECR, ATP8B1, NEK2, NT5DC2, MMP24, LAIR2, PDLIM5, NPR1, MX2, TRIM14, BCL7B, MRC1, IL6ST, PRSS8, IVD, PLK4, B3GNT2, ZEB1, GAS2L1, PDLIM7, CDC42EP2, GNAL, MSMB, AP4S1, ID4, TNFRSF25, ABCC9, PCDHA10, NQO1, ASCL2, SPAG9, PACC1, ALMS1, CLDN11, CCL25, PSMF1, ATPAF2, DBT, SMPD1, SLC25A11, PICALM, SERPINB1, IL1RAP, RPS11, SLC17A1, BTN3A3, CENPT, AKAP1, REN, TMEM230, FUT6, EI24, KLK13, RAPGEF5, DDX19A, NEURL1, DENND2A, PHF3, OR1A2, MRE11, RGS4, ANK1, CA12, NFASC, ERGIC3, MZT2B, INTS1, PSG6, ITGBL1, KCNE1, SKAP2, SLC8A1, MTSS2, HSPA6, CYP2A6, RPL27A, CABP1, SRSF1, EPHA5, TPM1, ADAM7, ITPR3, NUP54, CAT, SLITRK3, KRTAP5-9, DCTD, KLRD1, TACSTD2, PLEK, CCIN, PAX1, KLF12, SCGB1D2, COL7A1, ETV5, CIAO1, PLA2G2F, FHL3, NFYC, TUBGCP2, MAPRE2, TXNRD2, NEB, MAX, SCTR, CDHR2, DHPS, FKBP14, MLST8, TARP, LTF, SCN1A, LZTS1, RHEB, FAS, PAX3, GPR65, CCNL2, DNAH3, SH3PXD2A, SIX6, PPP1CA, BMP8B, MYO6, KMT2D, BRDT, THBD, NPPA, LAPTM4B, ALX1, BAG6, PYGM, ZSCAN12, EPB41L1, EIF2S3, SLC22A7, LMAN1L, GJB5, CDC42EP4, TIMM8A, TFAP2A, EXOSC2, GPRC5D, SLC25A1, FMO5, BBLN, KIF22, ITGA7, SIRPG, GLRA3, ZDHHC17, CDX1, CALB1, PADI4, PPY, N4BP1, CD6, PRSS50, POFUT2, CYP11B2, PRKN, IFI27, TBL1X, SLC7A8, GATD3, TRIM33, CCR9, LEF1, SLC30A10, SOCS6, ATN1, CASP1, PLAC1, LIMK2, GCNT2, G6PC3, PATZ1, NEFH, PRP4K, CCK, IL17RC, DDX60, PLPPR1, DEFA4, MRPL57, SLC2A4, OXCT2, SLC37A4, IDUA, G6PC1, VWA7, AKT2, TSC22D3, FYB1, PTK2B, APOC1, EEA1, CNTLN, ZBED2, ATP9B, SFTPB, TGM4, BRD8, HMG20B, TECTA, N4BP2L1, KCNK1, CHRNA4, AASS, CHST3, MAP1LC3C, ABR, CXCR4, GRM1, MAPRE3, UBQLN4, LTBP4, INVS, CLEC4A, NRP2, IL3, DDX28, REG1B, MGAT4C, PPP1R16B, PTPRR, ANXA6, NUP62, TSPAN4, RAB27B, RBM25, KLC2, CCT2, TMC6, RALB, DLGAP2, PLPPR4, SLC30A6, PGD, MCM7, RANGAP1, RLBP1, MCF2L2, BRWD1, RBL1, ADCY8, LILRB3, AKAP7, CDSN, CCNE2, TGFB2, HMGA2, COL1A2, TRRAP, TRPA1, TSSK1B, UBE2I, SQLE, LFNG, CFTR, CSHL1, HAAO, KSR1, GLIPR1, LZTS3, MBTPS1, VIPR2, DUSP10, MT1M, XYLB, MYH10, RUNX2, PON3, F5, TPR, TAOK2, OXA1L, CSN3, DCT, WASL, CD44, AP1S1, ABCB1, DNAJC7, LAMB1, KRT20, MYH8, PDIA2, LIPF, SCRN3, HOXD12, TBXA2R, SYNGR2, PARVB, SLC38A7, ASCL1, TDRD12, TIMELESS, RAG1, TOM1, CEP43, TRMT2B, ARC, ITGB5, CC2D1A, FH, IER3, OR2H1, TRMO, C1GALT1, APOA4, BICDL1, FUBP1, CLDN3, DCX, HNRNPH1, BCL6, FSCN2, SH2D2A, RGS2, DYRK1A, RELA, ETV1, POU1F1, CUL5, FGFR2, LAMC3, RANBP6, CRYBA2, TACR2, PDZRN4, SMIM14, EFNA2, ALOX12, OPRM1, SYT1, SLC5A4, BICD2, SCN9A, NFATC4, ATAT1, IFI6, ARHGEF17, ADGRL3, UGCG, SLC1A7, SPTBN1, BAALC, RALGPS2, PRDM9, TBXAS1, ODF1, TLR6, USP2, CAPRIN1, EVI2B, LSM4, DNASE2B, LRRN2, DUSP7, CEMP1, CTXND1, AQP3, RBBP4, MSX2, PTGER3, TCAP, CHRM2, LONRF1, COX7A1, IL1RAPL2, FCGR2C, GPNMB, RBP1, BLK, GPX1, APOBR, TP53I11, PRDX2, S100A2, NSUN7, YWHAZ, P2RX1, IDS, PTGDS, IGFBP7, MPDU1, TRPC6, GCLM, SLCO5A1, SNAP23, GPR31, STAC, DDX52, ACTN1, SP100, HERC4, SPATA6, NFRKB, YBX1, EDA, STIP1, KLK3, PTCH2, FXYD2, DTNA, MYH14, DDX3Y, DPF1, PSMB9, ATP6V1B1, CITED1, CHD7, CASP4, HPCAL1, HAPLN2, CCDC134, AKT1, NRL, HPGD, CASP2, ADAM10, COL1A1, CDK13, P3H3, DENND4A, REPS1, CYP2E1, PGF, GRAMD1B, BBS10, CATSPERB, CLIP4, WNT4, JRK, NRSN2, C19orf73, DHX34, RHO, DICER1, B3GALT2, WNT7B, TPM2, CD82, ATRX, CD37, OBSL1, CDC25C, BCAS1, PRDM1, RUNX1T1, PRL, GCKR, ACLY, C10orf95, SP140, CNTNAP2, CD34, CTSB, CEP350, TFPI2, GSN, ZFYVE21, ZCCHC4, FKBP4, PRX, CCR5, RPL38, CAV1, VENTX, CFAP69, TNMD, RAPGEF2, STEAP4, AGRN, PSD3, CDK4, PEG3, GUCY1B1, DRICH1, TNFSF11, MYRF, HDLBP, MCF2, CDK5, SLIT3, ATP6V0D1, RREB1, ZNF160, TNS2, SYT17, SLC6A2, CLCN7, NMT1, LILRA2, DIRAS3, RARG, XPNPEP3, TPPP3, GM2A, SLC25A4, RRBP1, ARRB2, GPAA1, CEP41, USP22, RRM1, TRAPPC13, LCP2, CNOT2, PGRMC1, ZNF365, HLA-G, EPB41L4A, PATJ, PCSK1N, FAT2, TFF3, KLK5, AVPR2, RIPOR2, IL12A, ITGA2B, MTUS2, SLC7A4, BCLAF1, THSD7A, ADCY9, RAB11FIP4, PDHA1, CCKBR, EPOR, KLK12, BLVRA, ADGRF5, MAP3K7, PPARA, FAM110D, KRT81, SRGAP3, MS4A12, SS18, CDV3, TIMM44, TM7SF2, ZNF214, SYNPO, ADA, PPP1R2, NBEAL2, CHN2, L3MBTL1, MALL, FGF14, ADISSP, SIKE1, GDAP1L1, FAIM2, GABRD, SOX2, AICDA, GLE1, ATP6V1A, EPB41L2, IFIT1, ZHX3, SPPL2B, GIMAP4, TFAP2B, CD40, PLAT, RBP3, ASPSCR1, PMP22, ATP2B3, NR5A1, AMBRA1, VEGFA, DYNC1I1, MECOM, KLHL29, DRC3, WAS, P2RY14, PLEKHA1, FAM107A, CDK10, FAM149A, HLA-DRB4, GP2, IFNA17, F12, CBX8, LIG3, POLR2E, DUS2, BMP5, PRKCH, ERG28, EFR3B, MS4A2, UBE4B, FOXG1, FOXB1, FCN1, SREK1IP1, PPP1R14D, CYB561, SMARCA2, PNMA3, RAB11B, LYST, TDO2, DAPP1, OAS2, PDXK, SLC16A1, CEACAM6, CYP11B1, RANBP3, CTSS, AEBP1, MX1, SPTAN1, INPP5K, MSH6, PTPN21, PIK3R1, SPTLC1, ITGAX, IL2RA, ALK, RANBP9, GAS2, TCF3, FAM89B, GGCX, TANK, AHNAK2, TPGS2, RNASE4, HOXA7, P2RY4, GART, CD79A, IFI44, EPCIP, NME8, MBNL2, KCNE4, CELA2B, SIAH2, MOCS1, HEG1, ST8SIA1, VGLL1, RPS28, PIWIL1, SLC20A2, OAS1, NPAS1, KLHL1, URB1, CHCHD7, FGL2, TCF15, TLX2, KLF3, CCR10, PEX6, TOM1L2, BTNL8, SMR3A, BEX1, GRIN1, NFE2, SET, MVB12B, MAPK8IP3, EID1, SLC25A37, CYP2C9, POLRMT, TRIM27, TBC1D9, GH1, PKNOX2, IKZF1, RWDD3, APBB1, POLH, CNGB1, EYA4, VSNL1, NFIB, SPRR1B, HTR5A, RCVRN, SBF1, ARFGEF1, ZFP36L1, MAGI2, LMO2, SHOX, HSPD1, PDE10A, UNC5C, THPO, MFAP5, MAP2K2, RUBCNL, TMEM259, SDHC, VPREB1, KRT7, HLA-C, HSP90AB1, CAPG, TOP1, CCL8, WDR43, SNCA, SAP30, CACNA1D, SPEN, GMPPA, PHC3, TRIO, CYTH1, GABRA1, CR1, ORC6, IGLL1, RAD17, IFNA7, KIF26B, FGF5, CEBPE, SLC1A2, DNPEP, PDSS2, SNTB1, IL36RN, ANP32D, SEC22B, ANKRD7, ZNF518A, CTH, THRA, SPINT3, SLC35E1, ENO1, ANKRA2, ATXN3L, GPR87, CCDC85B, ZC3H7B, P2RX6, FOXN3, F11, STC1, MUC4, CPNE1, SIM2, CDC5L, SAMD4A, TYMS, FBXW12, PRLR, MYO7A, LY9, DRG2, POLM, PHF7, ZNF611, ACTB, PPIF, ADGRL2, KIAA1549L, GNG7, FHL1, EBP, ABCB9, LDHC, CMA1, CNR1, MATN1, SCGB2A1, NRAP, IL2, HOXB13, TMEM47, GAP43, KCTD12, NAGA, ETNK2, SECISBP2L, ICAM2, HBB, SERPINF1, ITGB3, CBS, MYL3, RPP25, LAT2, TSPAN3, KPNB1, DNASE2, MARCO, PIP, SLC13A2, SNPH, SULF1, MUC5AC, HOXB8, VAMP3, SPP1, CXXC1, DUSP6, NAA15, ARF6, LAG3, RASGRP1, SCAI, SRSF10, EHMT2, ZNF771, SLFN12, ITIH4, MNT, CAMK2A, YKT6, CD14, EEF1D, PRPF31, FADS3, PDCD6, CRAT, ALG12, KCNJ3, TLL2, NKX6-1, VDAC1, STAR, PBXIP1, RNF8, UBE2M, SERPINA3, G3BP1, CIZ1, TFEB, SOBP, ADD2, MGAT4B, GCM2, SCN11A, MST1, CRK, GMPR, CSPG5, TAAR2, PDPK1, CDH20, HIC2, GADD45B, S100A8, IL18BP, HLA-B, MPZL2, CDC34, TAS2R1, CXCL3, DCBLD2, CD101, GRN, SERPINA1, TNPO2, CD52, CLTCL1, GPER1, RNF40, SLC12A3, PRTN3, GATM, LRRC32, TNFRSF11B, TEX11, KCNMA1, HR, CRHR1, SERPINH1, SMAD3, HAND2, NR0B1, PCGF2, SLC13A1, AZU1, HELLS, DIPK1A, MACROH2A1, EHD2, ZNF814, OR2B2, EVC, CDH5, PPP4R3A, NAB2, ADGRG3, OLFM4, LBH, TSPOAP1, TSPAN32, ERVMER34-1, SVEP1, CD244, SPAG8, GPS2, PTGDR, CPQ, SPART, LRTM1, IL7, MBTPS2, NUP88, WSCD2, S1PR1, CSN2, SPIN1, EFEMP1, INTS15, JAK3, TMED2, BCL2L14, AKAP5, HLA-DPA1, TK2, STAT5A, PRNP, ST3GAL1, ZNF132, WDR74, LIPG, HOXB5, CSNK2B, PRRX2, NT5C2, MVK, PTPRB, SCLY, KCNJ2, RAB3B, CELSR1, CPM, FCER1G, ZNF512B, TP63, HIPK2, CSK, ACKR4, SLC5A3, ZNF669, BIRC7, BCR, BAIAP2, CORIN, CCL5, DIP2A, GPR3, TF, HPS1, PRDM16, ALDOB, RCN3, ACSL6, NAALADL1, NTRK3, TFR2, SMAD4, CUL2, ZFP36L2, SV2C, TEX13A, MCF2L, TCF25, CSPG4, IGLL5, RAB40C, C1QTNF3, FBXO11, KITLG, DUOX1, RECQL, BMP4, PLA1A, KMT2B, GCAT, GALK1, LAD1, SNTG2, ABHD6, KIF1A, MED16, MTSS1, PDE4D, ELAVL1, RGS7, NCOR2, MIA2, FBXL18, C1QA, NLRP3, HCN2, TENM4, AKAP10, KDM5B, GREM1, CLC, ARL2BP, HGF, INSL6, TRIM3, FARSA, POR, BMP15, CAV2, GDI2, NFATC1, WASHC4, CDKL5, FAT1, SRPK3, ZNF750, CFAP70, NTRK2, IDH3G, DIO2, FERMT2, GLRA2, TLK1, FOSL1, P2RY13, FAM234B, SOX17, PLEKHH3, GASK1B, SH3GLB2, WSB1, CNTN6, MCPH1, MAN2C1, TRPC4, TNFRSF9, PSAP, PIGO, TNFRSF14, ESR2, ACTN2, ECM1, GNAS, PARM1, LPP, ABAT, SNCG, LAIR1, CEACAM7, PFKFB1, NLGN3, SMARCA1, TSBP1, TFAP2C, SNTG1, NCAM1, ING1, HEMK1, ACE2, DYRK3, EIF1, HTATIP2, SYDE1, NYNRIN, SGCD, NUP50, CDK2, GZMK, EPHA3, ARG1, CLN3, CA1, ATP5PO, NRP1, CFB, RNH1, SBNO1, TPH1, TAS2R13, PTPN11, TRIM31, FLOT1, BTBD8, PRKAR1A, NFAT5, RUNX3, CSNK1D, SIRT5, TAGLN2
